Paper: PMC3679143
Gene lists read by software from the paper's tables and supplementary files (Rummagene). Names were converted to human gene symbols, whatever the organism studied; row order is not kept.

Column: pone.0065144.s003.docx-0-Gene_Symbol
Caption: total of 234 genes showed significant differences in expression between these two ampullary groups (**Table S1**)  The 234 differentially expressed genes between intestinal-like and biliary-like ampullary subtypes. (DOCX)  Click here for additional data file
Genes (161): ABCD3, ACOT7, ACSL5, AKAP13, ANKRD36B, AP1S1, APOL2, ARID4B, ASIC2, ATAD2, ATP5MJ, AXIN2, BBX, BRCA2, CALM3, CCND2, CDC6, CDC73, CDCA2, CDCA5, CDKN3, CDX1, CDX2, CENPH, CENPI, CEP68, CHEK1, CKAP2, CLDN3, CLU, CMTM7, CYB5B, DAPK1, DEPDC1, DIABLO, DIAPH3, DIP2C, DMPK, DNAJC9, DPEP1, DPY19L2, DSG4, ECHS1, EFNA5, EIF2B2, EIF2S1, EIF4E2, EPHA1, ETHE1, FAM107B, FUOM, GABRA2, GLRX3, GNA11, GOLM2, GOT2, GPA33, GUCY2C, HAUS1, HAUS6, HGF, HMMR, HSD17B12, INPP4A, ITFG1, KAT6A, KBTBD2, KIAA0586, KIF18A, KIF2C, KRT18, KRT8, LARP7, LRRC28, MAPKAPK5, MAST4, MCM7, MEIS2, MEP1A, MKI67, MLEC, MLPH, MMP14, MPHOSPH9, MTHFR, MUC1, MYEF2, MYOZ3, MZF1, NOP14, NUP160, NXF1, OSBPL9, PANK1, PARVA, PCDHB16, PCGF5, PDGFC, PHF19, PHF21A, PIP4K2B, PLA2G12B, PLK4, PLPP3, POGZ, POLA2, PRAP1, PRELID1, PSME3, PTBP1, PTBP2, PTGIS, RAP2B, RBM19, RBPMS, REEP6, RFC5, RNF19A, SCD, SEC23B, SFR1, SKA1, SLC11A2, SLC27A1, SLC52A2, SNX24, SNX27, SORBS2, SPC25, SPHK2, SRPK1, SSBP2, STAMBPL1, STOX2, STRADA, STX3, SVIL, SYNPO2, TDP1, TERF2, TLE3, TOPORS, TPM2, TPMT, TRAF3IP3, TSC1, TSHZ2, TTBK2, TWF1, UBE2N, UGCG, UROD, USP30, VDR, VIL1, WSB1, YPEL2, YY1, ZDHHC2, ZNF134, ZNF280D
